Gene lists read by software from the paper's tables and supplementary files (Rummagene). Names were converted to human gene symbols, whatever the organism studied; row order is not kept.

Genes (29): CYP3A5, SLCO1B1, GSTP1, TPMT, COMT, CYP2D6, NAT2, ADRB2, ITPA, VKORC1, CYP2C19, ADRB1, HMGCR, COQ2, HTR2A, DPYD, CYP2B6, CYP1A2, CYP3A4, ABCG2, SLC19A1, CYP2C8, IFNL3, GNB3, HLA-A, OPRM1, HLA-B, CYP2C9, ABCB1
Column: sj-docx-4-his-10.1177_11786329251356560.docx-0-Gene

Paper: PMC12255864
